Gene lists read by software from the paper's tables and supplementary files (Rummagene). Names were converted to human gene symbols, whatever the organism studied; row order is not kept.

Genes (13): CALCA, CCL2, CCL5, IL10, IL13, IL17A, IL2, IL3, IL4, IL5, IL6, IL9, VEGFA
Column: GLIA-68-574-s004.docx-0-Cytokine_Expression
Caption: hr after eBRVO. PLX5622 treatment led to significant changes for all cytokines evaluated (Table **S1**)  Supplementary Table S1 Mean cytokine levels (pg/ml) measured in the retina of naïve controls and mice with experimental branch retinal vein occlusion. Retinal samples from each experimental group (BRVO+PLX5622, BRVO+Microglia Recovery and BRVO) were analyzed 24 hours and 72 hours after experimental vein occlusion (n = three replicates of six retinas per group and time point). Results are given as mean ± SEM. Two‐way ANOVA with factors “treatment” (groups) and ‘time’ was performed for each cytokine; ns = not significant, *p < 0.05, **p < 0.01, ***p < 0.001, ****p < 0.0001; †: expression level below detection threshold  Click here for additional data file

Paper: PMC7003783
